Paper: PMC12579254
Source: Rummagene, which extracts columns of genes from supplementary tables. Genes are given as human symbols even where the study used another organism, and not in the table's order.

Column: 41467_2025_62219_MOESM7_ESM.csv--source_genesymbol
Genes (265): LAMC2, HLA-DRA, CCN4, SEMA3D, LGALS3BP, ACTR2, SELE, TF, TGM2, CXCL12, ADAM17, PDCD1LG2, FNDC5, ANOS1, SEMA4C, ADAM15, BMP8A, SLIT1, S100A1, KL, B2M, ARPC5, TNFSF12, TFPI, COL14A1, VEGFB, BMP1, CNTN3, JAG1, PKM, COL6A2, EDIL3, VEGFD, TLN1, MTMR4, CD38, AGTRAP, FST, DCN, COL3A1, FGF14, COL18A1, HAPLN1, S100A10, FRS3, NECTIN1, GNB3, FGF9, ITGB3BP, LGI1, CALCB, CALM2, APOE, SERPINE1, CKLF, LAMB2, COMP, TG, LRIG1, NXPH1, LGALS1, CALR, DSG2, ICAM1, HLA-DQA1, POSTN, COL4A1, VEGFA, C3, TNFSF10, NECTIN3, HSP90AA1, KITLG, SLIT3, NGF, CLCF1, FGF1, HSP90B1, PDGFB, CLEC11A, A2M, CLEC2B, HLA-DRB1, ANGPTL7, SLC6A8, PTN, PTDSS1, LPL, NTN1, FBLN2, EDN1, HLA-DRB5, HLA-DPA1, PROS1, IL11RA, THBS4, TIMP2, APP, TAC4, DKK2, ADAM12, EFNB1, FAM3C, SERPINE2, DLL4, APOB, CADM3, VWF, HAS2, F8, PLA2G2A, NAMPT, COL1A1, LMAN1, AGT, CTHRC1, HRAS, ANXA1, MFGE8, IL15RA, IL16, VIM, LTBP3, ANGPTL1, CNTN6, HLA-DMB, NPPA, PTPN6, TXLNA, CD86, MMRN2, TGFB1, AGRN, SPP1, GPC3, LIPH, S100A9, MYOC, INHBA, THBS1, APOA1, GDF11, TNFSF13B, GSTO1, TNFSF14, CCN2, GNAS, IMPG2, ARF6, LAMC1, BDNF, DLL1, GZMA, HLA-DPB1, COL1A2, CD28, MFAP2, NPPB, SEMA6B, MXRA5, HGF, RPS19, LGALS3, IGF2, HEBP1, DKK3, GDF15, CD99, COL4A4, VIP, HSPA8, VTN, GAS6, NTNG2, ANGPTL4, MMP2, CD14, WNT5B, BMP4, LRPAP1, OMG, COL4A3, IGSF10, SERPING1, TIMP3, NRG1, SLIT2, ADO, SEMA5B, ANGPT2, RGMB, ITGB2, PI16, LAMA3, GNAI2, TIMP1, INHA, HLA-F, IL10, SOCS2, MAML2, MYL9, ANXA2, SEMA3E, LAMA4, EDA, PSEN1, HLA-DMA, ADAM23, EFEMP2, BGN, NID1, PIGF, NUCB2, LTBP1, CXCL17, FGF13, RTN4, C5, CCL2, SEMA5A, ADAM9, COL6A3, CALM1, EFNB2, SPON2, INHBB, LGI2, ADM, SPON1, LILRB4, CD96, FGF18, COL4A2, IL1RAPL1, ENTPD1, NTF3, IL18, CCN1, HMGB1, PDGFC, ARF1, CD55, ANGPT1, PTMA, MELTF, S100A8, C1QB, FBN1, EFNA1, TGFB3, LGI4, SEMA4A, BMP7, LAMA5, KNG1, RARRES2, MADCAM1, VEGFC, NECTIN2, LAMA2, LGALS9, SERPINF1, TNFSF13, HLA-DQB1

Column: 41467_2025_62219_MOESM7_ESM.csv--target_genesymbol
Genes (268): PLXNB2, ADGRG1, FZD1, NOTCH3, PDE1A, GRIN2D, PLXNA3, ITGB3, IL18BP, FPR1, LRP1, RTN4RL1, PTH1R, RGMB, DDR1, TNFRSF11B, EPHA4, TFRC, PDE1C, VASN, NECTIN1, PILRB, LILRB1, AGTR1, LTBR, ROBO1, ADAM23, NRXN3, TSPAN15, ADGRE2, PTPRK, LPP, KCNQ1, LHCGR, LRRN3, PTPRG, KCND2, FZD3, MRC2, CD86, NCSTN, KREMEN1, ACKR4, VIPR1, BMPR1A, KIT, BMPR2, KIDINS220, SMAP1, TGFBR1, FZD4, APP, STX3, IGDCC4, TRPC5, NPR2, PLD1, CLEC12A, GRM5, FLT4, PLSCR4, DYSF, EPHA7, TRPM3, NPR3, C5AR1, ADCY1, PARD3, GPIHBP1, UNC5D, NRXN1, CD69, ACKR1, ADCYAP1R1, JMJD6, APLP2, CD63, ITGA5, ADCY7, ITGA9, AVPR1A, BDKRB2, IGF2R, ACVR1, HMMR, ADORA2B, TNFRSF25, ADRB2, CD28, ITGAM, GRM7, NRP1, GPR20, LRP5, TGFBR2, KCNJ4, LIFR, GRM1, LPAR4, TNFRSF19, SCARA5, SCTR, EPHB4, PILRA, CD44, CALCRL, TLR7, LRRC4C, RACK1, TSPAN12, NEO1, ACVRL1, TNFRSF1A, RHBDF2, HFE, C1QBP, PECAM1, TSHR, MAGED1, TLR1, MILR1, TEK, TACR1, KDR, FAP, EDNRB, ITGA11, CD36, GPR135, EPHB2, UNC5B, RYR1, SCARF1, LILRB2, ENO1, BCAM, ADAM22, EPHA3, CAV1, FZD5, CD151, CNTNAP1, C5AR2, INSR, RAMP1, LRP10, CALCR, TNFRSF8, CD96, RIPK1, FZD7, LRP6, CMKLR2, TGFBR3, CD68, CCR10, SCN10A, SMAD3, NETO2, TMIGD3, ADGRG5, LRP4, CD300LF, RYR2, NOTCH1, ADGRL1, BEX3, FLT1, PTK7, PTGDR, TNFRSF21, PLXNB1, CRLF1, GLP1R, ACVR1C, FAS, ATP1A3, LDLR, EPOR, AXL, LSR, CD47, EDA2R, CD40, MCFD2, LAIR1, CD99L2, EPHA6, CD81, IL36R, CD248, NRXN2, SDC3, TNFRSF12A, ITGB8, CD163, NTRK2, PLXND1, PLXNA2, TLR2, PRLR, NOTCH2, HLA-DPB1, CD4, F2R, CCR1, TPO, CD74, ART1, GRM3, IL6R, CFTR, ACVR1B, EPHA5, PLXDC2, ADGRA2, LILRB3, GRIN2A, ADCY9, RPSA, DAG1, SDC4, RHBDL2, MERTK, S1PR1, ACKR3, EPHB6, SORT1, SCN2B, CD46, KLRG2, TYRO3, ITGB2, CADM1, HAVCR2, GPR35, MYLK, CMKLR1, ROBO2, PTPRS, ACTR2, IFNLR1, DSC1, ITGB1, ENPEP, CD226, CLEC14A, LAMP1, UNC5C, ITGA2B, KLRF1, ITGA3, PVR, HJV, ERAP1, AQP1, MET, DRD4, KCNQ5, IL1RAPL1, ENG, ITGB5, RAMP3, THBD, IGF1R, PLXNA1, FGFR1, NECTIN2

Column: 41467_2025_62219_MOESM8_ESM.csv--feature; 41467_2025_62219_MOESM14_ESM.xlsx-fig_4F-feature
Genes (1677): CDK6, SERBP1, HSD17B11, CEP68, CRTC3, HAT1, ZC3H12C, B4GALT1, MAP3K13, STXBP4, LIN52, GAREM1, C2CD5, ZNF717, INPP5B, IFT43, EPHA6, CHIC2, POMZP3, FAM20C, PPARG, CSAD, CEP162, RELL1, DENND5A, RNF180, SLC41A2, TAF15, TM2D1, PACS2, GFM1, NR3C2, AOX1, YEATS2, STXBP5, DMTF1, SUFU, ZDHHC14, RPRD2, CNOT1, FILIP1L, CLIC4, CEP126, NUP98, USP45, APLP2, PGAP1, LMO4, TNC, TMEM181, MYH10, DIP2A, SPON2, CNN3, WDFY2, FBXL7, BOC, ANOS1, GNAO1, RAPGEF2, SLC10A7, PEAK1, ZNF652, CREM, EIF3E, BGN, SH3BP5, ST3GAL2, MCCC1, HIF3A, AGPAT4, PDZD8, CD36, CRY1, P4HB, KLHL8, VAPA, PHTF2, HIVEP3, HNRNPH3, ACACA, MSRB3, RBM39, KIAA0232, DCLK1, RAD51B, ATF7IP, EVC, SH3BGRL, CAPZA2, WWP2, COG6, MCEE, BACH2, WDR59, MOXD1, YTHDF3, LCOR, PRICKLE1, RNF19A, PER2, ADCY9, NCOA2, KLF9, APC, RALGPS2, A4GALT, SH3YL1, PLAGL1, RHEB, CLMP, CIRBP, SRSF3, ANKRD28, TRA2B, CYP4B1, KIF13A, SYTL4, HTT, MME, ADAM17, CDH19, SRSF7, EVL, ASXL1, AGO4, SPAST, OGN, UBE2E2, TCAF1, SLC2A13, LUM, SDAD1, VMP1, UBQLN1, DPT, SNAP23, OSBPL1A, LEPR, HEATR5B, CHIC1, LDLR, FRMD6, ZC2HC1A, USP10, DHX9, NHSL1, ZNF704, RASA1, UBE2G2, PER1, KIRREL3, CHSY3, GTF2I, RIMKLB, KIF16B, EIF2S3, MCCC2, UBE2N, RNF144A, DIXDC1, FARP1, GNA14, FAM110B, GLS, CNIH3, POLA1, TTC7B, STARD9, CHD1, SUPT3H, FANCL, RASSF8, CHN1, HSPA9, PRKD3, SIRAL2, MYO9B, ADCY1, NMD3, AEBP1, PPP2R5C, MAD1L1, ZFY, KIAA1755, WBP1L, FAXDC2, ARHGAP12, LRFN5, LMNA, DDX5, CCDC146, ZMAT1, RAB28, RBFOX2, MICU1, TRIP12, UBE2D3, MAN1C1, IQCH, DLST, TTBK2, AHDC1, MORC3, MICU3, C1R, CRY2, CGNL1, RBMS2, FAM168A, PLEKHA4, EIF3J, CEP83, TET2, SND1, PLAC9, RCBTB2, SAR1B, CCNH, TOP6BL, UBE2K, ADAMTS17, PAPSS1, AGAP3, C8orf34, GLCE, LARP4, SIN3A, USP32, ZMIZ1, UBE2D2, IL6R, CDC42BPA, ANKRD36, NFAT5, GLIS3, IKBKB, KANSL1L, BBS9, RNF115, SPON1, BMAL1, IP6K2, SOAT1, CECR2, PHF20, SULF1, APPL2, RASSF4, ATP6V1D, UBAP1, EBF3, EFCC1, PPM1B, CDKL5, NAA50, STK3, DNMT1, PREP, CST3, RCSD1, SNX25, MRC2, PDE10A, CLTA, F2R, SASH1, MKLN1, ARID4A, RBM17, TTC8, UST, WNT5B, EDIL3, NBEAL1, MEOX2, MYOF, DZIP1, PLSCR4, C11orf58, PRPF40B, ITGBL1, RAB8B, DLG5, HSPA5, KCMF1, ATP1B3, JMJD1C, NINL, MUSK, TXLNG, SCML1, CD63, TERF2IP, ALDH1A2, BCL2L13, ZSWIM5, ARMC8, BPTF, PPIB, CTIF, XPO1, USP15, TBC1D19, ANKMY1, GALNT15, DOCK1, SLC30A7, GNL3, NOL8, SLCO3A1, TBC1D8, TMED3, PHLPP1, CNNM2, COL4A1, ITPKC, ALDH1L2, TMLHE, PPP1R12A, BBX, TCF20, SYN3, DDB1, HHAT, APCDD1, NUBPL, PRDM5, FBLN1, KDM5D, PHLDB2, XRCC5, SUPT6H, JAM3, ANKRD10, SIPA1L3, VPS8, ARHGAP26, HNRNPA2B1, ARHGEF9, PHACTR2, MGMT, UPF3B, COL24A1, CYP27A1, TBC1D12, BICC1, STAT2, GNAQ, ARL8B, MAP3K1, EFTUD2, DIAPH1, IGFBP5, PRDM2, CDC42SE1, POGZ, RANBP2, LAMP2, YPEL2, ADIPOR2, ZFPM2, OAF, MALRD1, ARNT, ZFAND3, KLHL22, SH3PXD2B, MPZL1, BLTP1, MFAP5, HECTD2, RAB27A, ATXN7L1, SCAI, MEF2C, TBCK, PHACTR4, RAB18, MED14, TENM4, SYNCRIP, ZBTB46, GPHN, APOD, DNAJC13, INTU, EDA, PRR16, SPTAN1, MAP3K14, MAML2, TANK, ARHGEF3, BLTP3B, IMMT, PTPN13, VPS45, XPO7, RPH3AL, LTBP3, USPL1, ZEB1, LPCAT2, SRPK2, IPO7, PLD3, NCOA7, CHSY1, TSPYL2, CEBPZ, TXNL4A, MFSD11, PLEKHA6, CAB39L, ATP2B1, ZNF423, ASCC1, NR1D2, PXDC1, VPS4B, ZNRF2, AFF1, TOR1AIP2, DZIP3, DLD, GBE1, PAPPA, SQSTM1, NARS2, NOP58, NCOR2, ST3GAL1, FAR1, DNAAF9, ZFHX4, ZNF124, TSC22D3, RREB1, SYMPK, MGST1, ERCC6, RFX7, PRDX6, FARSB, LONRF3, ICA1L, SAMD8, PLEKHA1, NLGN4Y, ACSL3, SLC25A16, DNHD1, RAB1A, GHR, MID1, GNA12, DOCK6, ARHGAP24, POLR1C, TLL2, NRK, ARID5B, NXN, LRRC17, PKIG, INSR, STRN3, C3, TRAPPC12, INTS3, AZIN1, UBE2R2, FAP, ZNF236, SMAD3, SUB1, NEK11, NRP1, TBC1D9, CASK, PKNOX2, SENP7, PAMR1, PRELP, DDI2, SUN1, PFDN1, SUGCT, SEL1L, RHOJ, MFGE8, EWSR1, SCN7A, UNC5C, ANKRD6, PRKCE, GANC, CNKSR2, TEX10, OTUD4, CPQ, COL4A3, CYP4X1, PPFIBP1, ANGPTL1, CATSPERB, PKN2, TPM4, RUFY3, MSI2, G2E3, RHOQ, TENM1, HK1, RPN2, HIPK2, TMEM184B, PELI1, AATF, RFC3, NCAM2, ATP1A1, SETBP1, UBE2G1, DDAH1, ADAMTS3, ST8SIA1, COLGALT2, SIRT1, FREM1, PKD1, SRSF4, GATAD2A, LOXL3, WDR41, MTCH1, STAU2, CBLB, PLPP3, OSBPL6, GLRX, ATF6, TMED5, TANGO6, PRICKLE2, PSMA3, IRS2, PROS1, ALDH3A2, PNPT1, RPL31, TNRC6B, NOVA1, RARRES1, MBOAT2, ZBTB4, TTC39B, ARF1, ADAMTS5, METTL8, SRPX2, PSME4, ARIH1, CAPZA1, ARMC2, AGAP1, EIF4B, ULK2, CEP128, VGLL3, ATP9A, GPC6, NAV2, UBTD1, HIF1A, ATP6V0A2, CLIP4, SLC12A6, KCND2, ALDH7A1, MB21D2, SAR1A, NCBP1, ZNF462, FLRT2, MYO15B, SMS, PELI2, PPIP5K2, NEO1, CYTH3, NR3C1, ZNF706, TBC1D32, HNRNPU, AAGAB, PSMD5, PBX3, PHF3, SNTB1, EXT1, LRRK2, PCED1B, PLXDC2, TM7SF3, ABL2, ACVR1, SLC16A2, PLEC, ZNF618, PRKDC, PARD3B, VAV2, SDCCAG8, UNK, AXL, SMC6, GEM, COL6A3, NIN, ITGB3BP, CYBRD1, CAMKMT, CDK8, NEGR1, C1S, EGR1, ZNF251, MEDAG, SERGEF, PCM1, MLH3, AGO2, ZDHHC20, LAMC1, GLI3, NUCLEOLIN, EIF3A, KIF13B, AHCTF1, TCAIM, MINK1, RHOBTB1, JADE1, ERI2, PPP1R21, USP6NL, ZC4H2, IFI16, PTPN4, GNE, HMGXB3, FMNL3, PLIN2, ANP32A, THRAP3, DDX24, POLR1A, TGFB2, MBOAT1, USP48, SLC25A13, KLHDC10, DLGAP1, EIF4A2, AP2A1, ABCA6, GFPT2, DENND1B, SUCO, MBP, SLF2, ADAMTSL2, TPK1, ACOT9, RAPH1, PTN, NDUFAF2, ATP13A3, ITGB1BP1, EMP2, ANKRD17, ZDHHC21, CDK5RAP2, ANKIB1, ROBO1, NNMT, CNBP, ZNF385D, NOX4, CNST, FSD1L, REV3L, GALNT10, CCDC6, EP400, STAMBPL1, ZNF280D, DNASE1, CROCC, P4HA1, PUM3, SPATA6, ARL15, CCNC, SPARCL1, TMBIM6, TSC22D1, LGR4, SH3GL1, RPS6KA2, CCNL1, PRELID2, ERAP1, HSP90B1, SVEP1, CALM1, DCN, EIF5, DDR2, SERPINE1, WASF3, SEMA6D, GPSM2, CCDC14, GPX3, LMCD1, IL6ST, SNTB2, SNX9, ASAP1, PABPC1, ELN, METTL15, ETV6, MORF4L2, DOCK8, PIR, DNAJC3, MBNL1, TNRC6A, SLC35D4, BACH1, BCR, RDX, SLC39A10, KDM4B, BTBD8, PRMT3, SMC5, TLE2, BCL7C, ACSM3, RBPMS, UBN1, PPM1A, SETD7, RBM41, SIMC1, SYNE3, MAML3, IP6K1, CCDC7, PID1, MATN2, NCOA3, NPC1, ITFG1, TSC1, EIF2A, ZNF248, INTS4, ETNK1, NRDC, SLC20A1, PDXDC1, FAT1, SYNJ2, ENAH, FNBP1L, OFD1, EIF2AK4, HS2ST1, CARD8, PACS1, CLIP2, LRRC4C, ITPR1, DIS3, ERRFI1, SYNRG, NRXN3, IFRD1, LRP5, JAK2, MDM2, ARHGAP21, OSBPL10, KAZN, ILK, PUDP, TSEN2, KLHL13, ELF2, SMYD3, TNS2, ATF7IP2, NBN, ZNF438, PTPRS, CBL, ECHDC2, PML, GLIS1, TRIP10, PAPSS2, ATP11C, QSER1, XYLT1, PLEKHM1, KLHDC1, PRRX1, MCC, HTRA3, SEC61A1, BTRC, PCBP2, CEP192, LRSAM1, PRTFDC1, ARHGAP32, RTN4, TOP1, EIF3H, RGS12, MBD2, ARPC3, SERTAD2, HERC3, VIT, TUSC3, TUBB6, SESN3, SESTD1, ZNF846, COL3A1, PDK3, NMT1, ETF1, FNBP1, SF1, BAZ2B, SLC44A1, PTP4A2, NLGN4X, RUSC2, URB1, TNFRSF21, DNMT3A, SOS1, KMT5B, ECM2, ACER2, ADAM22, NT5C2, BMPR2, YBX3, LRCH1, IL15RA, ACSL4, GDI2, ENOX2, TET1, ACO1, CELF2, CRIM1, SCAMP1, EPHA3, C1QTNF7, SLC71A2, TMEM63A, LRRC28, BAZ1A, TPRG1, CANX, CEP112, SERPING1, SLIRP, TTC3, DUSP16, GOLGA1, EGLN1, DNMBP, DYNC2LI1, TANC2, PSMD14, AHCYL1, PITPNB, DDX10, CORO2B, RCL1, TP53BP1, CBFA2T2, ATL2, ABCA5, UGDH, RTTN, MAN2A1, PDIA3, SUCLA2, CUL1, TMEM245, ZNRF3, PTPDC1, OS9, ARHGAP10, EML4, RYR3, TRIO, SLC17A5, CGGBP1, TNRC18, INPP5A, MYH9, LTBP4, HSPD1, PRKACB, MLXIP, SOBP, PTPN11, OSMR, ADD3, RSU1, MACF1, ITGA11, OSBPL9, ANKRD36C, PLD1, PTPRG, DENND4A, CSRNP3, NAALADL2, ACSM1, GRK5, PTRH2, PLXNC1, CC2D2A, LAMA4, G3BP1, ADGRG2, CMPK1, DPYSL3, APLF, ZNF292, ZC3H12B, PROCR, NEURL1B, NAB1, HECTD1, LSAMP, DIP2C, GALNT7, ADAMTS6, SSH1, C7, SYTL2, CARHSP1, KIAA0586, YAP1, UACA, INTS6, DTNB, ABTB2, EXOC2, IL17RA, NUP88, FOXP2, FNDC3B, HEATR1, FBLN2, EMC3, SUSD1, ARHGAP6, RIC1, ZHX3, SRGAP1, SGIP1, UGGT2, NUFIP2, MPRIP, TMED10, ACVR1B, SCFD2, SPPL3, NAV3, MGAT5, SCAPER, SNX13, PSMD12, ZNF800, COG7, PPP1CB, IFT122, YAF2, SLC25A43, EEF2K, NLRP1, C1orf21, PKDCC, NTN4, TMEM132C, LRP6, POLR2B, FYRD1, STAT6, NPTN, AZI2, HNRNPF, NREP, BICD1, GSPT1, SERPINE2, AKT3, FBXL3, OPHN1, VPS26A, ZC3H6, CEP57, STIM1, XXYLT1, TBL1XR1, LRIG1, NINJ2, BCL6, SUN2, NMT2, TRERF1, LMAN1, EIF3B, KIFAP3, PIGU, ANXA4, HIBCH, MYO1C, CEP57L1, GNPTAB, STAM2, ARMCX4, ATAD1, SSBP3, DRG1, REEP5, SEC11A, ARRB1, MMP2, FOXO3, PRMT2, HERC1, MAP2K6, ADGRA2, LRBA, AASS, ZNF518A, FOXP1, ANKFY1, MMP16, POC1B, BRD10, ZMAT3, COL12A1, CYP1B1, AGPS, METTL25, ANKAR, MXRA5, FZD4, PAK2, CCDC80, LDAH, PRP4K, NAV1, CERS4, APPBP2, ZFP36L2, FOCAD, TMEM43, IRAK3, GOLGA2, NCK1, RHOBTB3, GALNT2, UBAC2, MAP4K5, MAP3K5, EXD3, JUP, CEP164, SKIC3, TMEM120B, MPDZ, PREPL, SMIM14, ZFC3H1, SKP1, CEP170, PSMD1, DDX21, IQSEC1, EFR3A, ZNF565, LPAR1, ME3, ECE1, CARS2, HACE1, ZNF490, WIPF2, MYH13, SEC23IP, ANKUB1, LPP, LOXL1, RAB21, KDM7A, TRANK1, HIVEP1, AGPAT3, LAMA2, TSPAN9, FOSL2, CD99, SESN1, LMO3, RCOR3, SLC19A2, N4BP2L1, GFPT1, ATL3, MPPED2, USP54, XRCC4, ADAM12, PLCB4, ABCC1, ENO1, RNF170, DRAM1, RASSF3, CFLAR, TTC7A, ATP6V0E1, SRFBP1, PRPSAP1, OXNAD1, CCDC12, NOTCH2, PDS5B, BHMT2, RPN1, DOCK7, ARHGEF10L, TBC1D22B, SENP5, CLINT1, RASA2, EYS, COL4A2, ZNF609, COL8A1, DHRS3, SRPX, SSH2, ARHGEF6, YWHAQ, GOLIM4, DDHD1, TWIST2, NHSL2, HNRNPA3, GLI2, APOE, SLC36A4, ADH1B, PLA2R1, SCCPDH, GXYLT2, KLHL42, TIMP1, WTAP, ATXN1, TMEM45A, GPC3, CCDC93, ZNF483, MYO1D, D2HGDH, TRIM2, MAPK1IP1L, SPSB1, STX2, NCKAP5L, THUMPD1, CHST7, UNC13B, PRKCA, NDUFAF6, PSMA1, ZNF235, MAPK10, ADAMTS15, TCF7L1, LARP4B, PER3, FOXO1, RAB11A, ANO6, RNF213, ARMC9, WDR43, ATP11A, SSBP2, SNX24, CFD, ELL, HMGB1, HIP1, RNF168, LIMA1, RFTN2, MBD5, HDAC7, ANAPC7, ASTN2, EEA1, DGKI, DNAJC2, RIOK3, CDC14B, MAMDC2, ANXA2, GALNT11, PIGF, SCARA5, TRIM56, SPATA7, EEIG2, IFT88, ARL17B, WDR12, SLC1A2, SEC22B, LARP1B, CRLF1, RASAL2, PPCDC, GAB1, SF3B3, GLT8D2, CFAP36, CEP350, KCNS3, ZNF277, KDM6A, TNFRSF19, WBP4, PCMTD2, ODF2L, FAM13A, ZCCHC14, CCDC171, EEFSEC, SLC22A15, PNPLA8, NAA15, CNTRL, JAZF1, FAM171A1, SPOCK1, SIK3, ABCA10, SPATS2L, MLLT3, EIF2AK2, ITGB8, COL16A1, PRKAG2, ARHGEF40, TIMP3, UBA6, TAF1D, CYP7B1, FBXO42, UBXN2A, UGP2, HBP1, ZNF516, ZNF708, PON2, MCL1, CMSS1, CD46, TCF4, SANBR, ADAMTS10, SHQ1, WDR19, VPS37A, CUX1, CNTNAP2, SMARCA1, HNRNPK, DAP3, CILP, SLC25A26, ABL1, NID1, CLSTN2, DTNBP1, G3BP2, GFRA1, SLC7A6OS, KLC1, WIPF1, CNOT12, TRIM13, CDR2, XRN2, ACTR3, COX20, ATG13, ABCB7, ADAMTS2, CCDC30, AFF3, STAT3, CYTH1, HSPA12A, PMS1, FUT8, UBE2H, GULP1, ELL2, CLIP1, ABR, EXOC6, TP63, LYPLAL1, SNRK, LRRC37A3, DDX3X, EDNRB, KIAA0040, KLF3, EIF4G3, KLF13, SLAIN2, ORMDL1, CALR, PIAS1, EGLN3, DOCK5, SIAH1, LDLRAD3, RADIL, LCMT1, PRIMPOL, IFNGR1, FMO2, C1RL, TMCO4, MCU, EIF2S2, PITPNA, MCF2L2, FGFR1OP2, TRABD2B, PHLPP2, ANKRD26, LPCAT3, STIM2, STON2, RNF111, TRIM22, SAMHD1, CCM2, USP3, PUS7, FAM107B, KALRN, PTBP2, BMPER, TADA2A, TMEM165, PARP14, MEF2A, WWP1, BNIP3L, VKORC1L1, STAT1, CCDC149, MTA3, KDM2B, SLX4IP, SCP2, PLA2G4C, CTNNA1, CUL4B, IRS1, RAF1, DGKD, ARHGEF7, SERINC5, LPIN1, PMM2, FBN1, CTPS2, PPP6R2, RFC1, AKR1C2, RBL2, RNF24, LSP1, PTGR1, FBLN5, USP33, COL1A1, DCBLD2, MBNL3, CTDSPL, RUNX1T1, NFKBIZ, ZNF44, ARFGAP3, NPRL3, IL1R1, FSTL1, ANGPT1, DCTN4, KANTR, CALCOCO2, HSD17B4, KCTD8, NDE1, KMT2A, TTC19, RBMS3, CCBE1, AUTS2, EPB41L5, IFT81, TRNT1, NOL10, CEP89, TGFBR2, ZNF718, SNW1, LUZP1, YWHAG, TAMM41, BTBD10, PLEKHH2, GPCPD1, ZFAND5, VIM, DPYSL2, PRKAR2A, NOD1, USP9Y, FKBP5, ANKRD36B, USP53, NAA25, ELOVL5, PLS3, CD44, LRPPRC, WDR27, KPNB1, LAPTM4A, PTPRK, HLTF, TMEM87B, MAP3K4, DISC1, UTP20, CNBD1, AKR1C1, FGF7, MN1, CABLES1, EPB41L2, YLPM1, LOXL2, ZNF420, PTPN12, EFHC1, TXNRD1, CCDC47, SMOC2, PBX1, TSHZ3, CAPS2, CENPP, SFMBT2, PLA2G2A, COL1A2, ESR1, HNRNPC, C12orf60, PLCE1, ADAM19, PODN, ZNF532, DEPTOR, KCNMB4, CEP290, MEGF9, SUPT20H, PIGL, ITGA5, ZNF146, TMEM108, SLC16A4, SLIT2, BRD4, TRAF5, NUP153, B4GALT5, RAI1, ACER3, UBN2, PRKAA1, COG5, HIPK3, PDGFRA, NFE2L2, ITFG2, NFIX, ETFA, RSRP1, PPM1D, SPTBN1, SLC23A2, TDRD3, IL33, TRAK1, SORCS1, RANBP17, PSMD11, ASAP3, RNLS, ZNF780B, ABCF1, COL15A1, PDE5A, NCK2, CPNE8, TMT1A, EBF1, DDB2, PHC2, MDN1, MAGI2, PPP4R3B, NR4A1, POSTN, TNFRSF1A, RPS6KC1, LDLRAD4, SDCBP, NMNAT3, IL18R1, S100PBP, CHD6, RHOT1, IGFBP4, SNED1, DIAPH2, ATG10, PTPRT, DHX36, C2CD2, ELF1, DNAJC9, AHNAK, SH3D19, ITGA9, SERINC3, EMP1, AGMO, LURAP1L, TBK1, MAVS, ARF4, CLASP2, SSX2IP, BTBD9, DPP6, ENOSF1, HMCN2, SPIN1, ADGRD1, QSOX1, SMARCA2, HTR4, CYP4Z1, NFIC, AZIN2, TBC1D5, ZNF83, UTY, HACD3, SMC1A, FAM13B, PLEKHA2, FAM149B1, SNX14, KLF12, TDG, SREBF2, PPP3CB, SLC38A2, UAP1, MRPL3, LRIG3, ARHGEF26, CD47, POR, TMEM232, SENP2, EAPP, SERINC1, CSNK1A1, LTBP2, SCLT1, DOK5, ANKS1A, PTGIR, VOPP1, RNF10, USP40, LMF1, WLS, DNAJC1, COL4A4, ATP2B4, AKAP11, NEK1, SCD5, GNB4, CTBP2, TGFBR3, SERPINF1, PTBP3, EIF5B, EIF4E, AFAP1, TLE4, FRY, PPP6C, LENG8, KCNT2, ST3GAL5, ZNF429, FGF14, ZBTB16, CFAP44, ADAMTS1, SPRED2, DIO2, FAM114A1, DLG1, CALU, TBC1D16, PTPN21, GGNBP2

Column: 41467_2025_62219_MOESM9_ESM.txt--GeneSymbol
Genes (1119): NOX4, DLL1, VDAC2, TBC1D4, CFL2, LRRC34, IFNLR1, GZMH, SLC16A14, LTB, SEMA4B, COBL, ISLR, XG, CLGN, LMX1B, TTN, NCR1, PLEKHH2, MAMLD1, NEK10, PRDM1, CXCL12, PCOLCE, OGDH, SLFN12L, P2RX7, CHST15, PTGIR, COX17, PALLD, CPXM2, SAMD3, MME, TNC, DIO2, MYBL1, FITM2, CKMT2, NFKBIA, ADCYAP1R1, PNMA2, BCAS4, TCF24, CISD1, ITGA8, BDH1, AZGP1, GPD1L, APOB, FMOD, PROSER2, HLA-B, SELENBP1, TMC8, MMP28, SLC40A1, GCAT, CRISPLD1, EIF1B, PHKA2, HADHB, CTSZ, KLRB1, CCL4, PIK3C2B, GABRP, GUK1, KCNE4, TM6SF1, CD8A, ARSJ, LOXHD1, RUNX1, KLHL32, IFI44L, MRAS, TMEM176B, PTDSS1, KIF21B, TNS3, PDGFD, NT5E, NET1, SLC2A4, GALNT16, LRRC4C, UQCRC1, KGD4, ZAP70, CFH, HSPB3, HADHA, NUP210, PDE7A, PPP1R3B, PARP8, VWF, SYTL1, PURG, KCND2, ARFGEF3, SELP, ABCA6, PAMR1, CMKLR1, OAS1, GDPD5, MRPS25, PCP4, SMAD1, APOO, PLAGL1, PIK3IP1, CES2, NTM, ADARB2, PDLIM1, SERPINE2, VWA5A, STOX1, RYR3, RASAL3, MID1, CYP27A1, HACD1, CD3G, SNED1, PPM1M, SNX30, DLC1, COL24A1, MPP3, TMEM233, CXCL16, SLC22A5, DNM3, PIK3CD, PTGFR, OAS3, RIN2, RGS10, NTRK1, SUCLG1, SMAP2, ELAVL3, PCSK1, TMEM67, ACSS3, CRTAM, HOOK1, KLRD1, FKBP9, FAM20A, VNN1, SLC14A1, SOCS1, SLC7A6, YPEL1, DACT3, ECI1, LY9, ASB11, MYLK3, POPDC3, FYN, PGM1, TSKS, SNAI2, AOC3, CD200R1, LTBP2, GBP5, ADAMTS17, STRADB, MFAP5, ERAP2, PLA2G7, LRRN4CL, MCOLN2, BRIP1, FBLN1, HADH, SLC6A8, GLT8D2, DLGAP3, IL33, BLNK, TNFRSF4, MMP2, DSP, TOB2, OPCML, KCNMA1, KCNQ3, SEMA4A, KCNK1, COX7B, HNMT, LAYN, SH3RF2, PDZD2, EFEMP1, NAALADL2, MACROD1, MXRA5, DHRS9, RHOH, PLN, DLAT, ENTPD3, NDUFS8, JPH1, EFHC2, CPEB4, PPP1R13L, NDFIP2, IDH3A, COL5A2, KAZALD1, AFF2, STRIP2, TRAF3IP3, DPT, MATK, ABCA8, SLC4A8, KCNK6, M1AP, ROBO1, PRR5L, TDRD10, KIAA1671, PERM1, HMCN1, PTK7, ATP1B1, BCHE, HSH2D, PTPRR, HLA-DRB1, WIPF3, SRL, SLFN13, GGT5, SLC24A2, SORL1, ZBTB43, SLC39A14, NDRG2, FGF14, TPBG, SLC38A6, SCN7A, SOX17, BTN3A2, TLL2, CAPN5, GNA14, KIF21A, FCGRT, GRM8, TNXB, IKBKE, CHID1, ATP2A3, AOAH, STXBP6, CX3CL1, DOC2A, PCSK6, SEZ6L, RTKN, BMP6, GFRA2, DEF6, KLF15, PDGFC, MNS1, IL2RB, HLA-DPB1, CD74, JAML, PIEZO2, ITGA10, PIF1, ADGRA3, UQCRFS1, HAPLN2, ATP2A2, SYTL3, PPARA, PRKCQ, IER2, SAP25, EPB41L4B, IPCEF1, PRRX2, CEP126, EPB41, DNASE1L3, ADISSP, PCDH19, SH3RF1, SIRPA, CD52, MCAM, SMYD1, PAIP2B, SLC38A11, CLSTN2, PLPP7, GRIN2B, RTKN2, SNX8, POPDC1, ADRA2B, HBEGF, FAM107A, LYRM7, CD300LF, CST7, GLYATL2, ADAM8, CYTIP, FEM1C, KCNQ5, CLEC2D, FBN1, ARHGAP25, MANBA, XKR4, C19orf47, MYO16, MLPH, RYR1, KCNH2, RSAD2, CD226, PTGIS, CCDC190, GLCCI1, GRAMD1C, DTNA, SNCA, JAM2, VIPR1, GZMA, ISOC1, TMEM163, COL6A6, RAB3IP, RUNX3, ECM1, LRRFIP2, CPNE4, HEG1, CGNL1, DYNC1I1, ATP6V1B2, GPR137C, DYRK3, BNIP3, TEC, EPHB1, GLI2, CYGB, HTR4, CNKSR2, LMX1A, SLC25A36, PDHA1, ANO5, ARHGEF15, KLHL23, CES1, RFTN2, SULF1, AKAP1, TCF21, FHIP1A, THEMIS, PCSK2, GPC3, MOXD1, ACACB, PAK1, SH3BGRL2, TRAF1, ERBB2, CASS4, HAPLN1, CFAP54, TNNT3, MOCS1, LRRC2, RBP5, TENM4, GLI3, COLGALT2, MAPK10, RGS17, NFATC2, OGN, ACAT1, PHACTR3, FITM1, NUDT8, EOMES, CD38, USP2, SAMD11, FLNC, NTF3, ADCY2, HLA-DQA1, TMEFF2, CTSK, TVP23A, UNC13D, RGS2, RHOD, WT1, GNLY, GPT, PLCB1, NT5DC1, RRAGD, RELN, POU2F2, KY, LDB2, BST2, MTFR1, RXRG, FREM1, PPTC7, VSTM2L, VEGFC, SPATA18, CASP8, PDZRN3, SLC4A3, PGP, ARAP3, HOPX, OLFML2B, G0S2, ID4, IL21R, RASD2, ETV5, CERS6, GPM6A, KLHL6, COL5A1, CACHD1, NPNT, CCDC3, CAMK4, ANKRD9, LRRC39, GPR157, AGL, TTC9, FIBIN, DGKI, IFIH1, FLRT2, MYO10, SLC25A3, CENPK, HDC, SLC35G2, DGKE, ICOS, ARHGAP28, CITED2, GMPR, NIPAL1, IGF2BP2, TNFSF10, MN1, GALNT13, NTRK2, SIRPG, LCK, SLIT2, FBLN2, ACSM1, FRMD6, OLFML3, IL32, ARAP1, KLHL31, GSAP, TMEM156, RAB3C, MFAP4, HS6ST3, ANKRD35, ANO9, DDIT4, CCL21, WTIP, NUDT4, ERI2, GABBR2, CD96, CYC1, SLC41A1, MATN2, GNG2, DOCK10, NELL2, PLIN5, PLOD1, TGFBI, SPSB1, MLF1, COQ10A, VIPR2, PTPN7, CD8B, CHST9, MS4A2, ROR2, PLCL2, BMF, IGSF11, FAP, RGS22, PTPRT, MYOM3, E2F5, RGS6, ADRA1A, GLIS1, PDLIM7, ERP27, COQ3, DES, SMAD9, KCNS3, SYCP3, RCN3, AZIN2, DLG3, CLEC1A, IL17RD, SLFN5, DENND5B, RAB27B, COX4I1, LRP4, LAMB1, FGF13, CCM2L, SMCO1, PPM1E, DKK2, IGF1, BOK, TOP6BL, ANK3, ANKRD2, SIAE, ANGPTL5, SIDT1, REC8, IL1RAPL2, PBXIP1, CCDC170, ABRA, MUSK, ECHDC3, PTGDS, TMEM117, CACNB2, TMEM200A, MAPKAPK2, CARD11, CA13, C3orf52, AMDHD2, CRYL1, COQ9, TMEM98, CFAP77, HSD17B14, TRDN, BMPR1B, ITGA4, SCN3B, LRRC53, LTB4R, MRPL15, AEBP1, PRR5, STX7, LAT, ANXA2R, NRIP2, CRHBP, IGSF10, SSTR2, FLRT1, PCDH12, PTN, BMP4, ATP6V1F, PPP1R13B, SLC25A12, SLCO4C1, TMOD1, CACNG8, CD3D, ISLR2, COX5B, CD84, SLC38A1, PLEKHA6, SLCO5A1, SERPINF1, TRPM7, DNM1, PTH1R, LTC4S, MAP4K1, DLL4, HSPB7, SLC5A1, SKAP1, HPGDS, CCDC184, FBLN5, ACSS2, KIAA1755, CAMK2A, ASB10, SEMA4C, ST8SIA1, MAST2, ESR1, EXOC3L4, LRRC7, LOXL1, APOBEC3G, MYOT, CITED4, MRC2, NRP2, KIF26A, LEPROTL1, SULF2, SPON1, ADAMTSL2, CD2, NCEH1, P4HA3, SSC5D, NRN1, TBC1D10C, CD7, ZNRF1, SLC29A2, JAK3, FLT4, SDHA, EPS8, SCN5A, MLIP, UBAC1, NCS1, MORN3, HLA-DRA, BCL11A, CTSW, AMPH, RGS7BP, IKZF3, TCEA3, PLEKHG5, CLDN5, GALNT12, KCND3, STRBP, CRLS1, SUSD4, KCNT2, GZMK, TESPA1, LMOD3, EPHA4, MYH6, PPP1R16A, CNTNAP2, CPA3, PRF1, ITGAL, C8orf34, PRDM16, SLC9C1, P2RX1, FCRL6, HID1, CDCA7L, KIT, MEI1, ST6GAL2, P2RY8, HPR, GXYLT2, CHODL, GPAT2, CLDN12, RASIP1, NDRG4, NLRP3, CACNA2D2, SCARA3, ABLIM1, SLC16A6, RAB37, LEF1, ZEB2, VCAM1, ABCA10, SLAMF7, PRAM1, F5, ENPP2, PTPRD, EGFL7, ADAM23, TIGIT, BCL6B, SMIM3, LPAR4, GSN, ACAA2, TSPAN5, BTN3A1, CLCN3, TMEM38B, SPRY1, NDUFAB1, THSD1, CDC42EP5, DPEP2, ARHGEF17, DTX4, INMT, CHPT1, WDR49, ALDH1L1, IDH2, ABHD2, UNC5B, HEY1, COX5A, CKM, GCOM1, CIITA, POSTN, ADAMTSL1, CCL5, BCKDHB, CPNE3, SVEP1, LGALSL, NKX2-5, MRPS23, CDCA2, FAM124B, ZNF467, NCF1, KLF2, MALRD1, SLC25A4, KCNQ4, CACNA1E, PCGF2, CDO1, ASB2, MMP15, MTUS2, ACSM3, SORT1, WNT6, PPP2R2B, KLRF1, HELB, EGLN3, OMD, RAB31, CD48, ABI3BP, BNC2, SELL, CSF1R, SYPL2, RGS13, CHCHD10, DSEL, PAPLN, EDIL3, ACTN1, POPDC2, CILP, KLHL4, SPATA6L, DCBLD1, TTYH1, CTSF, NLRC5, PEX11A, BICC1, LUM, CAMK2N1, MCMDC2, NEBL, CD244, RASGEF1B, FCER2, COL8A1, COL18A1, COLEC12, ABCD2, NTN1, STEAP4, TRAT1, PCOLCE2, ADRB1, PRTG, MYL3, GPR68, GPX8, RHOBTB2, LTBP4, MAPKAPK3, MAPK4, RASGRP1, FBLN7, B3GALT2, EMILIN3, CERCAM, TCEA2, MX1, TSEN54, CLEC4A, SRPX2, ART3, BAG3, SOX9, PIP4K2A, SCN9A, TMEM65, APOBEC2, STAB2, FAT3, MTHFD2, LAMA1, ESRRG, LPAR2, PDE11A, TAGAP, MXRA8, DUOX2, ZNF682, ZBP1, HERC6, PATL2, GRIN3A, SLC2A10, RAMP2, GAP43, GOT1, LPAR3, PI16, GUCY1A2, COL3A1, AP1S2, OPLAH, TMEM178B, VCAN, CCNJL, TNNT2, MRS2, SMAD7, FCN1, NCAM1, COL15A1, NDRG1, PLVAP, ARHGAP22, MYO5C, SLC22A4, NOL4L, CSDC2, ALAD, LIPH, RGL1, F2RL1, GZMM, CPEB1, HLA-DPA1, SCML4, LIN7A, FNDC1, PFKM, PTPRM, CYBRD1, NRK, CASP1, PLCXD3, PARP15, NAGK, CD163L1, DNAJA4, STAT4, IP6K3, KCNMB1, MYLK4, SYTL4, CD27, SERTAD4, NGF, RNF166, ITGBL1, HLA-E, CD200, FAHD2B, MEIS1, CD5, FN1, RUNX2, WNK2, ADGRL2, ZNF831, CTSA, FKBP10, ESRRA, TMEM204, DAG1, ZC3H12D, ANTXR1, RYR2, SPTB, VCL, NDUFS7, NPAS2, PLAC8, CYCS, GRIN2C, SGPP2, CYSLTR2, AFG3L2, CNTN3, LZTS1, XAF1, ZC2HC1C, ETFDH, F2R, ZNF365, RILPL1, ITK, EGF, IFI6, PRDM8, ITGB7, SFI1, HMCN2, PLAT, ATG9B, EEIG1, STARD7, IRX4, CRHR2, C6orf141, RAMP1, AGTR1, NDUFA5, CD3E, SFRP4, CBLN1, IMPA2, NHLRC2, FRMD4B, MEOX1, NKG7, KIRREL3, HLA-DMB, FSD2, PARD3, NEK7, C3orf70, HAPLN3, PPP1R3A, ARHGAP15, MEI4, CCDC80, PGAM2, SMAD6, ITGAX, CCDC88A, SLIT3, THBS2, ASB15, PYHIN1, ABTB2, STK32A, PGAP1, IGFBP3, TFF3, CHCHD3, HLA-DQB1, KLHL41, CDON, RAB23, EFCC1, COL12A1, CLMP, MYO1G, RERGL, PLD5, IRAK1BP1, LSP1, UBASH3A, MED9, ANKRD44, ANKRD29, COL16A1, ATP10A, SIPA1L1, GRIP1, ZP1, SYT7, TNFAIP3, ACAP1, SLC16A12, KCNIP2, SLAMF6, MYH11, KCNJ8, SLC43A2, CD83, ISM1, RBFOX1, KIF1C, PRELP, KIF25, TRPS1, BOC, HSF2, GTF2IRD1, ACADVL, TMEM38A, COL1A2, GRB14, ALDH3B1, VWC2, DACT2, MYOC, NLRC3, COL1A1, RD3L, GBP4, EYA4, PLS1, PHACTR1, CDH23, TMEM132B, CD6, GREB1L, PPIL1, PRTFDC1, CRYAB, TXK, ALDH1A2, TTLL7, PODN, RORA, INHBA, ZSCAN31, ASPG, CD69, MAOA, MGP, PEBP4, MMP25, FOXP2, EVC2, AKNA, NPDC1, SEMA6A, DAPP1, ELOVL2, ST7, ANOS1, CHST11, C12orf75, BCL11B, CCDC92, PDGFRL, MACROD2, CD247, CXCR4, P2RX3, KLHL7, SLC25A29, SLC5A4, EXOC3L2, IL7R, ANK1, ABCC9, PPP1R12B, CORIN, SDC2

Column: 41467_2025_62219_MOESM14_ESM.xlsx-fig_3C-feature
Genes (32): FKBP5, AFF3, SLCO4A1, ADAMTS9, SYN3, NRXN3, EDNRB, SYTL3, MEOX2, RGL3, MPP3, TINAGL1, ANKRD33B, RPGR, POR, MGST1, COL4A1, SLC11A1, DENND3, TBC1D16, BTBD9, ITGAL, THBS1, AOX1, SH3PXD2B, PROM1, PDE10A, CNOT6L, PARP8, HIPK2, PLCE1, ITIH5
